Paper: PMC7532400
Gene lists read by software from the paper's tables and supplementary files (Rummagene). Names were converted to human gene symbols, whatever the organism studied; row order is not kept.

Column: OMCL2020-2452848.nxml--Gene
Caption: for mouse reverse transcription-quantitative polymerase chain reaction in the present study are shown in **Table 1**  The sequences of the primers for real-time PCRα-SMAFibronectinα1(I) ProcollagenSIRT1SIRT2SIRT3SIRT4SIRT5SIRT6SIRT7GAPDH
Genes (8): GAPDH, SIRT7, SIRT5, SIRT3, SIRT2, SIRT6, SIRT1, SIRT4
